Paper: PMC4084603
Gene lists read by software from the paper's tables and supplementary files (Rummagene). Names were converted to human gene symbols, whatever the organism studied; row order is not kept.

Column: v1.xml-Table_1-Unigene_name
Genes (9): SLC16A1 SLC16A10 SLC16A2 SLC16A3 SLC16A5 SLC16A7 SLC16A8 SLC5A12 SLC5A8
